Paper: PMC13776616
Gene lists read by software from the paper's tables and supplementary files (Rummagene). Names were converted to human gene symbols, whatever the organism studied; row order is not kept.

Column: ACEL-25-e70841-s007.xlsx-REVIGO_Ageing_DEGS_Up_Pre_only-GO_0002376
Genes (61): AHR, ALCAM, B2M, BTLA, CAMK4, CARD11, CD19, CD247, CD274, CD3D, CD3E, CD3G, CD4, CD7, CD79A, CFB, CTLA4, ETS1, EXO1, F2RL1, FCMR, GATA3, HMGB2, HMGB3, IL2RA, IL34, IRF4, IRF6, ITK, JAK3, JAML, KLRG1, LAG3, LAT, LAX1, MALT1, MFSD6, NLRC5, OAS3, PDCD1, PDCD1LG2, PGLYRP1, PGLYRP2, PRDM1, PRG2, PRKCQ, PTK2B, RNF19B, SH2D1A, SIT1, SKAP1, SLA2, SLAMF6, SLPI, TAP1, THEMIS, TNFRSF13C, TNFRSF17, TRIM14, ZAP70, ZC3H12A

Column: ACEL-25-e70841-s007.xlsx-REVIGO_Ageing_DEGS_Up_Pre_only-GO_0019722
Genes (16): BHLHA15, CCR10, CCR4, CCR7, CCR8, CCR9, CD3E, CD4, CXCR3, CXCR5, CXCR6, FCER1A, L1CAM, LAT, TNFSF11, ZAP70

Column: ACEL-25-e70841-s007.xlsx-REVIGO_Ageing_DEGS_Up_Pre_only-GO_0060326
Genes (14): CCR10, CCR4, CCR7, CCR8, CCR9, CX3CL1, CXCR3, CXCR5, CXCR6, HMGB2, KIT, LEF1, PRKCQ, TPBG

Column: ACEL-25-e70841-s007.xlsx-REVIGO_Ageing_DEGS_Up_Pre_only-GO_0000082
Genes (12): CAMK2A, CAMK2B, CCNE1, CCNE2, CDC25A, CDKN2A, CDKN2C, EZH2, IQGAP3, MYB, NFATC1, PIM2

Column: ACEL-25-e70841-s007.xlsx-REVIGO_Ageing-DEGs_Down_Pre_onl-GO_0030198
Genes (21): ADAMTS15, ADAMTSL1, ADAMTSL2, COL11A1, COL13A1, COL23A1, COL25A1, COL4A3, COL4A4, COL4A5, COL4A6, COL6A6, COL8A2, EGFLAM, MATN2, OLFML2B, PAPLN, SMOC1, SOX9, VTN, VWA1

Column: ACEL-25-e70841-s007.xlsx-REVIGO_Ageing-DEGs_Down_Pre_onl-GO_0007155
Genes (31): ADAM12, CADM3, CDH5, CLDN10, CLDN11, COL13A1, COL4A3, COL6A6, COL8A2, CTNNAL1, CUZD1, EPHA1, FAT4, LAMA1, LAMC3, LSAMP, MEGF10, MFAP4, MSLN, NFASC, NLGN1, PCDHB10, PERP, PGM5, PLCB1, SDK2, SPON1, TENM2, TENM3, TTYH1, VTN

Column: ACEL-25-e70841-s007.xlsx-REVIGO_Ageing-DEGs_Down_Pre_onl-GO_0007275
Genes (39): ALX1, APLN, ASCL1, CDH5, CHRDL1, COL13A1, CSRP2, DKK2, DNER, EPHA1, FZD3, FZD9, GLDN, GLI1, GLI2, HOXA1, HOXB5, INSRR, KCTD15, MDFI, NAV1, NGFR, NOTCH4, NTRK1, NTRK3, PGF, PKDCC, PLEKHB1, SEMA3A, SEMA3C, SMOC1, TBX3, TCF23, TLL1, VSTM5, WNT2B, WNT5A, WNT5B, WNT6

Column: ACEL-25-e70841-s007.xlsx-REVIGO_Agein-DEGs_Up_Ad_only-GO_0002181
Genes (27): FAU, RPL17, RPL22L1, RPL30, RPL31, RPL32, RPL34, RPL35A, RPL37A, RPL38, RPL39, RPL5, RPL9, RPLP1, RPS10, RPS14, RPS15A, RPS20, RPS21, RPS23, RPS25, RPS27A, RPS28, RPS3, RPS5, RPS7, RPS9

Column: ACEL-25-e70841-s007.xlsx-REVIGO_Agein-DEGs_Up_Ad_only-GO_0006954
Genes (53): ACER3, ACKR2, AIF1, ALOX5, ANXA1, AXL, BMP2, C3AR1, C5AR1, CAMK1D, CCL11, CCL24, CCL4, CD14, CELA1, CLEC7A, CSF1R, CX3CR1, CYBA, CYSLTR1, DPEP1, F2R, GSDMD, HPSE, IL15, IL17D, IL1A, IL1B, IL36R, LACC1, LIPA, LOXL3, LY96, MFHAS1, MIF, NINJ1, NLRP10, PF4, PLA2G2D, PLD3, PTGER2, PTGER4, S100A8, SLC11A1, SMPDL3B, SPHK1, STAB1, TCIRG1, TLR2, TLR6, TLR8, TPSB2, TRIL

Column: ACEL-25-e70841-s007.xlsx-REVIGO_Agein-DEGs_Up_Ad_only-GO_0008360
Genes (27): ANXA1, ARAP1, ARHGAP15, CCL11, CCL24, CDC42EP3, CSF1R, EPS8, FBLIM1, FES, FYN, GAS7, HEXB, ICAM1, LPAR1, LST1, NHERF1, PDPN, PLEKHO1, PLXNB2, RAC3, RHOC, RHOG, RHOJ, RND2, SEMA4A, WASF3

Column: ACEL-25-e70841-s007.xlsx-REVIGO_Agein-DEGs_Up_Ad_only-GO_0006629
Genes (59): A4GALT, ABHD12, ACER3, ACOT11, AGPAT4, AIG1, ALDH1A2, ALDH1A3, ALDH3B1, ALOX5, AOAH, APOD, ASAH1, B4GALNT1, B4GALT4, BCAT1, BDH2, CERK, CYB5R2, CYP39A1, DAGLB, DHRS9, DPEP1, EPHX1, GDPD1, GLA, HACD4, HEXA, HEXB, HMGCR, HMGCS2, LEP, LIPA, LIPF, LPCAT1, LPCAT2, MBOAT1, NUS1, PAM, PIP4K2A, PLA1A, PLA2G2D, PLA2G4A, PLA2G5, PLCH2, PLCL2, PLTP, PSAP, PTGIS, PTGR1, SGPP1, SMPD3, SMPDL3B, SOAT1, SPHK1, ST6GALNAC4, ST6GALNAC6, TBXAS1, TTC39B

Column: ACEL-25-e70841-s007.xlsx-REVIGO_Agein-DEGs_Up_Ad_only-GO_0043392
Genes (6): E2F1, HMOX1, ID1, ID2, MSX1, SP100

Column: ACEL-25-e70841-s007.xlsx-REVIGO_Agein-DEGs_Up_Ad_only-GO_0001525
Genes (30): ANG, APOLD1, ARHGAP22, FAP, FGF9, HBEGF, HMOX1, HS6ST1, JAM3, LEP, MMP14, MMP2, NINJ1, NUS1, PDCD10, PLAU, PLXDC1, RAMP1, RBPJ, RHOJ, SEMA4A, TAL1, TGFBI, TGFBR1, THSD7A, TNFAIP2, TNFRSF12A, TNFSF12, VAV3, VEGFC

Column: ACEL-25-e70841-s007.xlsx-REVIGO_Agein-DEGs_Up_Ad_only-GO_0034314
Genes (7): ACTR2, ACTR3, ARPC2, ARPC3, ARPC4, ARPC5, IQGAP2

Column: ACEL-25-e70841-s007.xlsx-REVIGO_Agein-DEGs_Up_Ad_only-GO_0070374
Genes (24): ARRB2, ATP6V0C, BMP2, C5AR1, CCL11, CCL24, CCL4, CSF1R, EPOR, F2R, GLIPR2, GPNMB, HMGCR, ICAM1, IL1A, IL1B, MFHAS1, MIF, NDRG4, P2RY6, PDGFRA, PLA2G5, RAP1B, TLR2

Column: ACEL-25-e70841-s007.xlsx-REVIGO_Ageing-DEGs_Down_Ad_only-GO_0006325
Genes (46): ARID1A, ARID1B, ASH1L, BAZ1B, BAZ2A, BCORL1, BRD3, BRD4, BRPF1, BRPF3, CECR2, CHD2, CHD4, CHD6, CHD8, EHMT1, EMSY, EP400, HCFC1, HDAC5, JARID2, KAT6A, KAT6B, KDM2A, KDM4B, KDM5B, KDM5C, KMT2A, KMT2B, KMT2C, KMT2D, KMT2E, LAMC1, NCOR1, NSD1, PHF2, PRKAA2, SETD1A, SETD1B, SETD2, SETD5, SMARCA2, SMARCA4, SMARCC2, TRRAP, USP49

Column: ACEL-25-e70841-s007.xlsx-REVIGO_Ageing-DEGs_Down_Ad_only-GO_0000122
Genes (78): AR, ARID1A, ARID5B, ATF7, BCORL1, BPTF, CHD4, CHD8, CREBBP, CUX1, DAB2IP, EGR1, EHMT1, EP300, EPAS1, FGFR1, GATA6, GLIS3, HCFC1, HDAC5, HIPK2, HIVEP1, HOXA7, JARID2, KANK2, KDM5C, KLF12, LPIN1, MET, MLXIPL, MTA1, NCOA2, NCOR1, NFIX, NIPBL, NOTCH1, NR1D1, NR2F1, NR2F2, NRIP1, NSD1, PCGF2, PER3, PHF12, PPARA, PPARD, RFC1, RIF1, RREB1, RXRA, SAP130, SMARCA4, SMARCC2, SOX6, SP2, SPEN, SREBF1, SUFU, TAF1, TBL1X, TCERG1, TCF7L2, THRB, TPR, TRPS1, TRPV1, VEGFA, WWC2, YEATS2, YLPM1, ZBTB16, ZBTB20, ZBTB5, ZBTB7B, ZEB2, ZFPM2, ZHX2, ZHX3

Column: ACEL-25-e70841-s007.xlsx-REVIGO_Ageing-DEGs_Down_Ad_only-GO_0030036
Genes (24): ABLIM2, AMOTL1, AMOTL2, ARHGEF18, CDC42BPA, CDC42BPB, DLC1, DMTN, DOCK1, EPB41L2, EPB41L5, IQSEC1, NF1, PHACTR4, PPP1R9B, RHOU, ROCK2, SH2B2, SPTAN1, SSH2, STARD13, TAOK2, UTRN, WASF1

Column: ACEL-25-e70841-s007.xlsx-REVIGO_Ageing-DEGs_Down_Ad_only-GO_0097692
Genes (6): KMT2A, KMT2B, KMT2C, KMT2D, SETD1A, SETD1B

Column: ACEL-25-e70841-s007.xlsx-REVIGO_Ageing-DEGs_Down_Ad_only-GO_0046323
Genes (7): DRD1, SESN2, SH2B2, SLC2A3, SORT1, TSC1, TSC2

Column: ACEL-25-e70841-s007.xlsx-REVIGO_Ageing-DEGs_Down_Ad_only-GO_0008285
Genes (33): AMBRA1, APC, AR, AXIN2, CHERP, CLMN, DAB2IP, DDR1, DLC1, FGF2, HSPG2, JARID2, KANK2, KMT2A, LZTS2, NF1, NOS3, NOTCH1, PODN, PRKCA, PTGES, PTH1R, PTPN14, PTPRU, RXRA, SIX5, SLIT3, SMARCA2, TNS2, TSC1, TSC2, ULK1, ZBTB16

Column: ACEL-25-e70841-s007.xlsx-REVIGO_Ageing-DEGs_Down_Ad_only-GO_0032868
Genes (14): ACVR1C, EGR1, IRS1, PCK1, PFKFB1, PIK3R1, PPARA, RETN, SESN2, SORT1, TSC1, UCP3, VPS13C, ZBTB7B

Column: ACEL-25-e70841-s007.xlsx-REVIGO_Ageing-DEGs_Down_Ad_only-GO_0006629
Genes (47): AACS, ABCD2, ABHD3, ACACA, ACACB, ACLY, ACOT6, ACSM3, ACSS2, ACSS3, AGPAT2, ALMS1, ANGPTL4, AOX1, B3GALT2, BCAT2, CRAT, DDHD2, ECHDC3, EHHADH, ELOVL6, ENPP2, GSTA3, HDLBP, LPIN1, LPIN3, LPL, MOGAT1, MTTP, PCK1, PIGL, PLA2G6, PLCB3, PLCG1, PLIN1, PNPLA2, PNPLA3, PNPLA6, PPARA, PPARD, PRKAA2, PTGES, SCD, SERAC1, SREBF1, THRSP, TRPV1

Column: ACEL-25-e70841-s007.xlsx-REVIGO_Ageing-DEGs_Down_Ad_only-GO_0032922
Genes (12): EGR1, HUWE1, KDM2A, KMT2A, MTA1, NCOA2, NCOR1, NPAS2, NR1D1, NRIP1, PER3, PPARA

Column: ACEL-25-e70841-s006.xlsx-Conservation_of_Tier_A_genes-Human_orthologue
Genes (54): AACS, ARL11, ARL4D, CCDC57, CDKL4, CLDN22, CLVS1, COLGALT2, CRISPLD1, DENND2D, ENPEP, ERC1, FRY, FUT1, GALNT5, GASK1A, GOLGB1, GPR20, HEPACAM2, HHATL, HUNK, INSRR, IYD, KLHL2, MAN2A2, NCOA6, NRK, OTOP1, PAQR6, PGBD5, PRRC2C, PWWP3B, REEP6, RNF112, SACK1A, SAPCD1, SH3BGR, SMIM5, SPHKAP, SRGAP1, SYT13, TCF20, TIPE3, TLCD4, TLL1, TM4SF19, TMEM114, TMEM221, TNS2, TRPM3, TTC28, VSIG8, YLPM1, ZNF512B

Column: ACEL-25-e70841-s006.xlsx-AT_Portal_novel_ageing_genes-Human_orthologue
Genes (38): AACS, ARL11, ARL4D, CCDC57, CLVS1, COLGALT2, CRISPLD1, DENND2D, ENPEP, ERC1, FRY, FUT1, GASK1A, GOLGB1, HUNK, KLHL2, MAN2A2, NCOA6, PAQR6, PRRC2C, PWWP3B, REEP6, RNF112, SAPCD1, SH3BGR, SMIM5, SRGAP1, TCF20, TIPE3, TLCD4, TLL1, TM4SF19, TMEM221, TNS2, TTC28, VSIG8, YLPM1, ZNF512B

Column: ACEL-25-e70841-s006.xlsx-Human_genes_-_same_age_effect-Unnamed_2
Genes (45): ADSS1, AHSG, ANK2, ARID3A, BACE2, CADM3, CCN5, CD82, CDKN2A, CNTNAP1, CTNNAL1, CYP4B1, DNASE1L3, ENPP1, EYA4, FLNC, FZD5, GALNT18, GASK1A, GSE1, GZMH, HIP1R, IKZF2, IMPA2, KCNK1, LRRTM3, MBOAT2, MMP12, NANOS1, NEO1, NOX4, P2RY1, PLEKHB1, PYHIN1, RBM38, RGS4, SCD, SEMA5A, SIT1, SPCS3, SPECC1, SYNE3, TPD52L1, WNT11, ZCWPW1

Column: ACEL-25-e70841-s006.xlsx-Human_genes_-_same_age_effect-Unnamed_8
Genes (82): ABCA6, ACAT2, ADSS1, AIF1L, ANK2, APOD, ARID5B, ATAT1, ATG2B, ATP10D, BATF2, BCL9, CA11, CAMK2N1, CASQ2, CCDC80, CCN5, CKB, CMKLR1, CNTNAP1, COL5A1, DIDO1, DSE, DUSP9, EDA2R, ENC1, ENPEP, ENPP1, EPHX1, EYA2, EYA4, FAM89A, FRYL, GTF3C1, HES1, HMGCS2, ITGBL1, KDM5B, KIF21A, MMP12, MMP23B, MTARC1, NABP1, NAV3, NEO1, NF1, NOSTRIN, NOX4, PHLPP2, PID1, PRDM10, PSMA8, PTCHD4, PTPN13, PYHIN1, RAB20, RBM33, RHOU, RIF1, RPRML, RREB1, SCD, SEMA5A, SERAC1, SIK3, SLC25A45, SMC1A, SNX22, SPECC1, SRGAP1, ST6GALNAC6, SULF2, SVEP1, SYCE2, TCERG1, TCIRG1, TMEM221, UAP1L1, VIT, ZFC3H1, ZNF124, ZNF705A

Column: ACEL-25-e70841-s006.xlsx-Conserved_genes_Pre_and_Ad-Gene_Human
Genes (13): ADSS1, ANK2, CCN5, CNTNAP1, ENPP1, EYA4, MMP12, NEO1, NOX4, PYHIN1, SCD, SEMA5A, SPECC1
